Paper: PMC4020522
Gene lists read by software from the paper's tables and supplementary files (Rummagene). Names were converted to human gene symbols, whatever the organism studied; row order is not kept.

Column: v1.xml-Table_1-Gene
Genes (9): STK11, MSH2, MLH1, PMS2, MSH6, MUTYH, BMPR1A, APC, SMAD4

Column: v1.xml-Table_2-Genes
Genes (18): DUSP10, BMP4, CCND2, SHROOM2, BMP2, RHPN2, MYC, HAO1, CDKN1A, POLD3, GREM1, PITX1, LAMA5, EIF3H, MYNN, CDH1, SMAD7, SLC22A3

Column: v1.xml-Table_3-Unnamed_0
Genes (28): MUTYH, UBD, PTGS2, MSH3, SCD, CYP1A1, XPC, CHEK2, GSTT1, DNMT3B, TNF, IGFBP3, VEGFA, XPA, PTGS1, NAT2, MLH1, TGFB1, CYP2E1, MMP1, TP73, GSTM1, MTHFD1, TERT, APC, VDR, NOD2, GH1

Column: v1.xml-Table_4-Unnamed_0
Genes (8): NFKB1, OGG1, TCF7L2, MTRR, TP53, CDH1, NQO1, PTGS2

Column: v1.xml-Table_5-Unnamed_0
Genes (15): CCND1, IGF1, TGFBR1, LIPC, CRP, EPHX1, HPGD, SELENOS, FRZB, CYP2C9, MTRR, MGMT, RAD18, MTHFR, TGFB1

Column: v1.xml-Table_6-Unnamed_0
Genes (30): IRS1, CASP8, CYP1A2, ABCB1, CYP2C9, MTRR, EPHX1, IGFBP3, MTHFR, TP53, CDH1, COMT, APC, OGG1, TGFBR1, MUTYH, IL6, CYP1B1, IGF1, NQO1, MTR, CASR, NAT1, PPARG, CYP1A1, GSTP1, MTHFD1, MLH1, VDR, XRCC1
